Paper: PMC4331716 (part 2 of 2)
Gene lists read by software from the paper's tables and supplementary files (Rummagene). Names were converted to human gene symbols, whatever the organism studied; row order is not kept.

Column: 1471-2164-16-S2-S2-S4.xlsx-ESCV_MFSelector_Des-Unnamed_2
Genes (2028): PKD2, LSM14A, ATP5F1C, NEK4, BBS4, IMMT, APOC1, TTI1, ZFTRAF1, CLOCK, TAF9, SON, MORC2, ZBTB44, CNOT9, POLD1, SEMA6A, TJAP1, ZNF45, MGST1, KCMF1, ZMYM5, TIGD1, ZNF485, SEC61A2, FAN1, PPID, RAB39B, SLC5A3, TMEM86B, SPTSSB, TMEM108, DHX9, ACD, CLHC1, ORC4, FZD3, GMEB1, PTAR1, TNRC6A, MSTO1, CYCS, UBXN2A, TRIM45, PCLAF, RAD9A, SEC24D, ZNF638, TBC1D16, DHFR2, NT5C, GLI2, TAF1C, PUSL1, AUNIP, NUFIP1, DTL, ARHGEF11, DLG1, CENPK, HAX1, SELENOI, MTA3, IPO5, C2orf69, RPL13, ZNF493, TMEM177, GMCL1, ZFP42, USP8, FAM135A, HM13, TIPIN, BAG2, ARID2, DOP1A, CPSF6, MARK2, DSCC1, MGME1, CES3, SRPK1, RAF1, CCP110, ZNF511, CCSAP, COA7, GPC4, ATP8B1, LRCH3, RCN2, MECP2, TGIF1, PSMB4, HPS5, TOP3A, PSMA3, AKT2, FASTKD1, NPRL2, RPS28, PCSK9, TGFBR1, CDC7, CEP295, PDSS1, RAB11FIP1, RAD50, ACTR3B, QTRT1, CCDC150, SETD5, U2AF1, ZNF780B, UBAP2, ATXN2L, BEND4, CBR4, ELAC2, MORF4L2, HSD17B7, NSUN5, UGP2, MMS19, OFD1, BLTP3A, UGGT1, LIN28A, SLC7A8, MACROD1, CTPS2, CALN1, RNFT2, DEPDC1B, DBT, SLC43A1, RPS15A, KIAA0753, KLHL8, BRWD1, RPS15, PAXBP1, PRODH, SYNGAP1, TIMM10, CEP85, ZNF785, CEP135, OIP5, TMEM260, TUBGCP6, KIF1A, PSAT1, AMT, CDC45, TRIT1, PDCD6, KIF18B, B4GALT4, PPOX, TRIM59, TBL1XR1, FGFBP3, UNG, THOC6, ZBTB48, IGSF8, DAZAP1, RAB40C, LIG3, MTG1, LPAR2, ZNF142, SACK1H, ARHGAP33, AQR, OAZ2, CWF19L2, ZMYM4, DHTKD1, DDX17, ZBTB40, PA2G4, SLC25A41, LRPPRC, SETDB2, MBOAT1, PPIG, SLC39A10, LPCAT1, DDX39A, GOLGA4, VPS13A, ERBB3, SLTM, MTO1, RUNX3, UPF2, PHB2, SCAI, MTHFD1, OTUD4, ZNF492, PTBP2, ANKRD11, DUS1L, KDM4C, SUMO1, PHC1, CSF2RA, SYNCRIP, MIX23, INTS3, FAM53A, HERC5, ERCC6L, GCSH, COQ10A, CHD6, RBM28, CEL, SPATA13, KDM2B, MID1, TIMELESS, TCERG1, ASNS, TYW5, RCOR2, NOC2L, EBNA1BP2, ACACA, LTV1, PABIR2, LARS1, CELSR2, NFYB, CELF1, NUP160, RTCA, NCOR2, SNX5, POU2F1, AKAP1, C6orf132, LONP1, CEP95, AKAP17A, SCG3, HELB, MRTO4, TENT4B, ZKSCAN7, TSC1, CHST10, DOLPP1, PHF5A, XRCC6, HMMR, NPC1, DDX23, ZNF691, NFRKB, RRP15, ARMH4, CNOT7, ZNF202, MED14, ZNF33A, INSR, EML2, SNRNP200, MCM5, RAB11FIP4, PPM1B, INTS6, TADA1, N4BP2L1, ESYT3, POMGNT2, ATRX, RPF2, CDC16, ETV4, WNK1, PABPN1, KIF23, CSE1L, SLFN13, KLHL24, ZSCAN2, SBK1, NMB, PDZD8, DDX55, NOC4L, ENGASE, POLR1A, MYBBP1A, TTF1, EPHX3, DDX31, JPH3, UHRF1, PIH1D1, PMEL, PLEKHA8, ALDH7A1, PFAS, PTDSS2, ETV1, SUZ12, ZNF608, FDFT1, SEMA3B, TRAP1, PARP1, FRAS1, TRA2B, ZNF114, FBXO5, KMT2E, DZANK1, DFFA, MYO19, NOLC1, MTBP, FCHO1, SRSF10, CALB1, RAB3IP, ASPM, NDC1, GPATCH2L, SAV1, OTULINL, PIF1, KCNJ10, KDF1, CIRBP, MEGF6, CBX3, DCAF1, GSTA4, PCK2, DHX33, ZNF141, CHRNA5, SOCS7, ATM, MTPAP, LONRF1, FYRD1, KCND1, FAM221A, RPAIN, EMC1, MTX3, WDR6, NQO2, RABL6, ENO3, FAM241B, ARGLU1, DROSHA, ASPHD1, RNF44, SLC35D4, PLEKHG4B, DCLRE1C, ADAM22, POLR3A, UBXN2B, SLC16A10, ZMYM2, PLXNB1, ZC3H13, APTX, KDM5C, ENO2, HMGB3, UBR5, AUTS2, LPAR3, PHLPP1, C5orf34, MTERF4, RBPMS2, PAGR1, BRI3BP, RNASEH1, ILKAP, FLAD1, KNTC1, FKBP10, ETNPPL, CTDP1, ZNF195, FANCG, GTF2H3, USP34, HS6ST1, HAUS5, DHFR, NIPSNAP1, SIVA1, PRKCQ, SCN11A, TECPR2, LITAF, STK36, ANKZF1, KRI1, HOOK1, EP400, DHX15, CACNB2, TCOF1, RIC8B, COPA, TNFRSF11A, PIMREG, CHD8, MIB2, ORC3, EFNA3, CNOT10, HMGCR, ELP6, AIF1L, EZH1, RHBDD3, REX1BD, HNRNPA1, PGAP3, VAPA, BRD8, CNOT4, PTMA, PSPH, NBPF1, FMNL2, TCF3, TSPOAP1, ALG1, MYSM1, MBTD1, FNTB, RHOT2, COQ8A, TIMM44, MRPL34, DVL1, FAABTP, IGLON5, MEGF10, EPHB6, WDR77, TOM1L1, NUP155, MRPS9, OGA, LPXN, PABPC1, FOXN3, CARS2, DIAPH1, GULP1, HMGN5, PNISR, PDE7A, CACYBP, AHCY, AP2A1, RAB20, PRPF38B, AGO1, ZFP14, XYLT1, STK4, GLS2, ZNF207, ZNF500, SFXN3, B3GALNT2, GIGYF2, HSD17B6, DTNA, PARP2, ARF1, TENT4A, MTAP, FGFR2, AACS, ING5, ZNF611, BUB1B, GALT, TRIM37, PPIL1, CXADR, AMMECR1, MSH3, PSIP1, PHYKPL, CENPF, KDM4A, ENAH, WDR59, CDIP1, WDR11, CPAP, CEBPZ, CLDN12, ABCF1, ARHGAP32, KLHL5, SEC22C, HNRNPA3, BRIP1, GRK3, HAUS6, EARS2, PAIP2, GPAM, XPO1, WDR89, CAAP1, DCAF16, NAIP, C1orf226, FUBP1, CDK5RAP3, FGD6, MATR3, SCAP, TFAM, GPM6A, SPINT2, EEIG2, NUP62, KRTCAP3, PRRC2A, DMTF1, ATP13A1, THOC2, TARBP1, ZNF766, ZNF551, TGS1, MRRF, POLR1B, SFXN5, POLR1D, BIRC6, MIIP, HERC2, PTK2, TECR, TRAPPC8, GART, CDC6, SACK1C, AASS, CBX2, GABRB3, C18orf54, WDCP, DDT, DPPA4, SIPA1L1, CASP8AP2, NLN, PWWP2A, BMPR1A, ZNF561, GRAMD1A, ESF1, HSPA2, LRRC2, SLC35B4, U2SURP, PBX1, SNRPB2, RBSN, PPHLN1, RANBP2, LARS2, YJEFN3, DCAF12L1, STRBP, CCDC106, ZNF253, SFPQ, POLR2H, POLQ, ESRP1, GCN1, CHERP, PRKAR1A, TEDC2, CTTN, HEATR3, GLG1, RASEF, CHTF18, ICE1, HAUS8, DMKN, NUP107, SFRP1, RBM8A, DCAF17, EPM2AIP1, TRPM7, TRAPPC10, GNA12, ZNF91, DNMT3B, KBTBD6, HNRNPAB, LRRC14, EPG5, GTF3C1, NUDT10, CCDC169, WDR4, LAMA1, LLGL2, PLS1, IL17RD, SETD6, SLCO3A1, C1orf21, ARID1B, ACP1, MCU, SASS6, GINS2, H2AZ1, ZFP36L2, MSH6, EIF3B, CEP350, SLC7A5, NRF1, HEXA, HES6, HLA-DPB1, TPR, MTREX, LPCAT4, NAA38, MYEF2, MPP2, SHMT2, XPOT, AKAP9, PNN, FBXL19, MTF2, TRUB2, DIS3, SETX, ZNF573, CAD, SCAF11, ZIC2, UGGT2, TEX9, ADGRL3, PRIM1, NOA1, B3GNT7, PHGDH, GCLC, THUMPD2, TCF7, COL26A1, UBE3D, NOTCH2, TBC1D9, GFM2, RMI1, ZGRF1, PGP, PTK7, SFT2D1, SFXN4, TRIM33, EML5, CCDC66, NKAIN1, PLCXD1, ZNF738, ZNF682, GPR19, CCDC61, CKB, BUD23, NUDT5, FAR1, SLC5A6, TIMM9, KLHL7, SELENOO, PNPT1, CLK2, FAT1, OSBP, SLC30A6, LCMT1, CDS1, TOX3, SCD, GUF1, PMS1, NUP188, NEFL, SFRP2, HNRNPU, PRPF3, PTBP1, PSMA7, PTPN13, PIDD1, USP19, EWSR1, SLC39A14, AUP1, KATNB1, SFMBT1, TOP1MT, RNASEH2B, SLC27A5, IGF2BP1, CCDC90B, NAP1L3, CCDC136, SLC25A29, PARP6, CCDC14, DDX19A, PCNT, ZNF215, CCHCR1, GYG2, NUCLEOLIN, SLC11A2, DTX3, BRPF1, ESRRA, NAT10, TUT4, POLRMT, UNKL, ZNF519, RBBP8, ZNF48, SRSF11, CDHR3, RBM12B, SLC6A6, SPDYE2, TMEM267, PIK3R4, BEND3, RARRES2, PRRT2, TNRC6C, ATP2A2, DPY19L1, NAA16, OSBPL1A, GNG4, XPO5, ARID3B, FAM133A, METTL4, SLC25A27, PLCB4, ITIH5, DEK, UMPS, HSPA4, PRPF31, PELP1, RPP30, LCAT, IPO9, WRAP73, TTC31, MRPS12, SPIRE2, USP46, KIF5C, RANBP3, BLTP1, DUT, KIF7, ZC3H18, GRPEL2, ZNF451, DMC1, JARID2, VANGL2, IDI1, SNRPG, MRPS34, URB1, WDR46, SETD1A, RPUSD4, SLC25A22, HNRNPA2B1, PRDM10, PTPN2, SOX2, ITGB1BP2, TRIM41, ASAP3, SF3A1, TAF4B, RBM25, TAFA5, RBM15, AMH, RAD52, LRRN1, MRPS18B, PUS3, ELP1, ZNF322, WAC, ZDHHC3, IREB2, DDX56, DHX36, SLC18B1, PARD3, GON4L, RRAGD, GABBR1, NASP, NLRP2, WDR12, SPAG5, CBS, ANKS3, LDHB, PDXDC1, PYCR2, DHX37, EPCAM, TRIM13, ELOF1, CUX2, NAPRT, RAC3, PEX1, MACF1, UPF3A, AIMP2, NPIPB3, WRAP53, NR2C2AP, KIF21A, NUP54, LTB4R, SPG7, CXCR5, MGA, PGAP1, TIGD7, MRPL39, ENPP5, PLEKHG3, ZWINT, HDGFL3, TMEM161A, TTC17, RAP1GDS1, CCNE1, GRTP1, MKLN1, MCF2, NMT1, TMEM74, QKI, SEC23IP, RGL3, ZNF616, TMEM47, SORL1, CDK10, STK38L, RASL11B, MICAL1, JMY, HIF3A, NUP35, RAD1, IGF2BP2, PAICS, RSKR, TACC3, RPS6KA1, CAPN1, ESCO1, L3MBTL1, INIP, MEDAG, ERCC3, ANOS1, CHD1L, SCAF4, RBBP4, LRRC45, TRMT1, RMND5B, FZD7, GEMIN6, SLC37A4, RBM14, MCM10, ORC2, POC1A, ZNF397, CASP2, HACL1, SRSF7, DLG3, GTF3C2, AFG2B, ARMC10, ZFP69B, PROSER1, POGK, NAPEPLD, DDX46, SET, ABHD18, MAP3K9, SRSF4, COX15, NOL11, CHAF1A, FBN3, CENPM, SF3B1, SLMAP, GMNN, SRSF1, NOTCH3, ZNF286A, CREB1, PODXL2, TRNT1, PPP2R2A, ZSCAN20, POLR2I, CNNM3, SUPV3L1, SCRIB, RIMS2, TSR1, MRPS26, ZMYM1, ISG20L2, YAE1, FSD1L, NRDC, ANKRD16, GEMIN4, PHKA2, TSEN2, AGPAT5, RO60, SDC1, RBM27, EHMT1, SPEN, MRPL45, GNAL, ZC3H4, ZNF770, GPM6B, DLG5, GGT7, CLASP2, SNRPB, SEPHS1, FAT3, CDK5RAP1, LRIG2, EIF3E, ILF3, NUDC, BRD2, APEH, UTP20, MDH2, IKZF4, GINS4, SETD4, RBM26, MTERF3, SUPT20H, NBEA, DNMT1, WDR90, MLH1, BLM, TBC1D14, TMEM50B, NFX1, CSNK1G2, BCAS4, IPO7, NUP214, DNMT3A, BEX2, RFC3, RIMS3, ERLIN2, ARFGAP1, FBRSL1, NCAPH2, TGDS, RDH13, HELLS, ZNF227, NAA40, SMARCC1, RTKN2, VASH2, KXD1, OGDHL, MIB1, LYAR, PPP1R14B, CA11, RNMT, TIAL1, MCM6, CACNA2D2, CHCHD3, DTWD1, ZNF594, NMRAL1, ANKRD13D, EIF2S3, SBNO1, ZNF107, MRPL3, ZMYND19, SAAL1, FAM120C, ZNF260, ATF6B, YEATS2, FZD5, GTF3A, SV2A, TNPO2, MED13, FASTKD2, EDC4, ZNF92, SF3B3, ACTR5, PRKCI, ARHGEF19, WDR62, DIS3L, PHIP, NUS1, SCNN1A, PTPN4, IGSF1, SYNE2, TXLNG, RBM39, MED31, DDX52, ZNF789, TPP2, ZNF592, RUFY3, TIMMDC1, AP1M2, ATF7IP, CNPY3, PCYT1B, FAAP100, CLTCL1, ZNF85, ADGRV1, PPAT, TTLL4, BCL2L12, TMEM41B, SLC16A1, ANAPC5, NTHL1, TMEM132B, RTN4IP1, MAP3K20, NOL4L, AP1G2, LRP6, TMX2, ANKRD27, CLCN2, EXTL2, TTC9C, BBX, CDC25A, ZBTB9, TNRC6B, RNPC3, OXTR, U2AF1L4, THUMPD1, NARS1, RAB11FIP3, PLCH1, CYTH2, LYRM7, TRMT13, API5, FAM120AOS, MCM3, SIKE1, EXOC7, PHF20, THOC1, TEAD4, R3HDM1, METTL21A, SMARCC2, NLE1, FAM193B, SRGAP2B, EEF1E1, FAM161A, IMPA2, TERF1, GPLD1, RFX1, ACSL4, QRSL1, ZNRF3, ZFP62, OPA1, KPNB1, HAUS2, RPL37A, SLC1A6, BCL11A, PAM16, CDS2, ZIK1, PUS7, ATP2A3, ASPSCR1, CTBP2, RSAD1, POLG2, PLEKHA5, ZC3H7B, GPR137C, PUM1, FAM162A, EBLN2, BMS1, EP300, GSTT1, SFXN1, PRKRA, RCC2, SQLE, EIF3M, CCDC152, SNTB2, UBTF, ZNF138, PWP2, KPTN, PAK1, LRRIQ1, DZIP3, ATP8B2, EIF3A, DHX30, DIS3L2, CDK13, COX5A, SHPRH, UBE4B, AGMAT, NAP1L1, TAF10, AGAP4, TELO2, DNM1, L1TD1, USP7, PAK1IP1, ZRSR2, DNA2, TNPO3, ZNF398, LUC7L, RDH11, CCDC78, CERS6, CHML, BAZ1B, ZXDC, SUGP1, SCLY, CREB3L4, RAD54L, CUTA, THOP1, SYVN1, ARHGEF10L, EFCAB10, CSNK1A1, ATG16L1, JMJD8, TRMT61B, CXXC1, NSMCE4A, SPINK5, PLXDC2, TRAF5, HSPD1, TARBP2, SLC26A6, TC2N, IRX2, HSPBP1, TAF15, AKAP10, NEK8, ORC6, BARD1, TMCO6, RB1CC1, N4BP2L2, TMEM167A, PBRM1, KCNQ4, TAF9B, EED, SOBP, UTP18, TMEM87A, RFNG, HUWE1, DYNC1H1, KTN1, COX7C, ZNF566, MTIF2, TUT7, NKTR, RNF125, PAXIP1, CHD2, LARP1, MTR, VSNL1, ACCS, ALPK1, PRKAA1, ZDHHC11, MDM4, NSD2, RBM5, RBM15B, UNC119, FUS, MDH1, SURF1, SLAIN2, GPBP1L1, INAVA, IQGAP3, PCNX2, SGO1, SLC25A19, OSGEP, UBR4, RABGGTB, E2F1, ACIN1, ATAD3B, KIF22, LPAR4, LOC728743, SAFB2, PPM1J, PPP6R3, B4GALT6, FOXRED1, OLFM1, PCNA, C2orf68, ACOT8, RNASEH2C, GNB5, SLC19A2, ESPL1, GPC3, PES1, PAWR, VWA1, KMT2A, HMBS, INTS11, STON2, PRP4K, ZSCAN18, ATG4C, VARS2, TMBIM6, TNFSF11, CNKSR1, CACHD1, HIP1, CILP2, TONSL, CYB5R5, TMEM147, BOLA2, UBR2, USP9X, PHRF1, RBM33, GTSE1, SLC6A8, HNRNPL, MEIOC, TASOR2, PDE4A, VRTN, HNRNPD, EIF5A, CEP78, FANCF, MAGI1, HEATR1, LSR, PRKDC, MPHOSPH8, SLC1A5, OBSCN, MIOS, SHLD2, FBXO46, AP1S2, GUSB, CARHSP1, RCCD1, NIT1, GEN1, SF3A3, MSS51, SLC25A36, PROCA1, USP31, ZNF280C, IVNS1ABP, E4F1, ARHGAP4, PHF12, REPS1, CTSV, KIAA1143, NFATC2IP, RELCH, MTCL2, TYSND1, NSUN6, GOT2, FANCA, KDM6A, CHST9, SP4, BRD7, INCENP, KNOP1, CREBZF, UBP1, XPNPEP3, POGZ, LTA4H, ANKRD36B, CENATAC, ZNF37A, FRAT2, ZMYND8, HAGHL, LSM7, SRRT, KIZ, PTPRS, ANAPC4, GTPBP3, METTL2B, MCM7, MRPL12, LRP1, AFG3L2, UTP4, BAD, ZNF93, EHMT2, TRMT11, ZNF678, C21orf58, CEP43, LAMTOR4, ALYREF, WRN, TLCD1, MAP7, EDRF1, CAPRIN2, CCNL2, FKBP4, DNAJC21, TFR2, CDON, CTPS1, PIERCE1, PIK3C2A, RGS14, RASGEF1A, VPS35, PAFAH1B3, UBN2, XRCC5, CLDN6, NOPCHAP1, GGA3, GOPC, RNF34, UVSSA, ANK3, NHLRC3, GJC1, LRRC75A, SLCO4C1, SKIC8, KAT7, DPY19L2, MCM2, ZNF559, ZC3H14, REV3L, ADSL, FLVCR1, AEN, NUP98, SKIL, ZBTB8B, SH3GL3, LRP8, TLK1, TMEM67, SLC33A2, CMAS, CGN, PRDM5, MAP2K7, LARGE1, RFC4, DHX35, KNDC1, NT5C2, POP5, AADAT, LRRC47, GK5, PLRG1, YBX1, CDYL, MRNIP, LDB1, COX6A1, KPNA2, NDUFB6, PPIP5K1, TOE1, WDR27, IDH1, NCBP1, ANKDD1A, KLHDC4, RFC1, BRD4, RBBP6, IDH3B, GSDMB, ZSCAN29, NARS2, KRR1, NOC3L, SMAD4, EFR3B, SENP3, BRCA1, PALM3, BTAF1, MRM1, TET1, PCNX1, NSUN4, RSBN1L, HDAC2, EMC9, RPS16, RECQL4, GINS1, PLA2G12A, DBF4, CCNT2, UQCR11, RAB12, BCL11B, TSEN54, POLA1, PRSS8, SKA3, UQCC2, SMARCAD1, SAPCD2, OBSL1, MYG1, ATP5IF1, FKBP11, ERBB2, CELSR3, COG8, NDUFV1, SLF2, PNPLA3, RRM2, MCM4, PRDM15, STK11IP, PACSIN1, CHD9, MRS2, CDCA7, CDO1, NRDE2, NDUFAF4, MLEC, ICMT, TBC1D22B, CCDC88A, FNBP4, KCNK5, BOLA3, MMD, OTUB1, DDX27, DAPK1, SAMD1, GSE1, PHF14, ATP1A2, ZNF692, TRAIP, ZNF518A, DENND4B, CAVIN4, BRAP, PDCD11, DOT1L, MTHFD2, R3HDM4, CCDC18, FGFR4, GNL3L, ENOPH1, POLR2B, LRBA, COCH, ALG6, PRR11, ZSCAN21, ZNF334, FGFR1, DDX54, WNK3, NSFL1C, CDC20, ADGRA3, ZNF3, DIP2A, LUC7L3, SLC22A17, DMXL1, NOL9, OGT, ZNF786, TEFM, NT5DC2, TIA1, TTC39C, SMC3, MDN1, GTF3C5, PGAP2, SECISBP2, COQ3, PRRC2C, MSH2, CROCC, SACS, NTMT1, DDX11, TICRR, PASK, ULK1, ECSIT, TRIM11, NSUN2, RFWD3, ZNF430, ZNF268, SIK3, CARM1, POLR3K, TENM1, PRKAA2, CHDH, UTP6, KIAA1549, ANKS6, PTCD3, ROR1, PSMC3IP, MED6, RREB1, LRPAP1, REC8, BOD1, NUFIP2, MED17, NPTXR, ADAR, RALGPS1, CDC14B, XPO7, SLIRP, SPOUT1, DDX51, MFHAS1, CDH3, EIF5B, ZNF7, TPCN2, GPS2, SNAP23, NOL8, ALMS1, RAD18, TUG1, PGRMC1, KCNT2, KYAT1, TARDBP, MID1IP1, PIAS2, ZFYVE16, POGLUT1, BANP, RHOT1, SLC29A2, ZNF302, PACRGL, METAP1, UBE2O, CCDC77, ZNF331, WDPCP, DUS3L, ANK2, LETMD1, E2F3, UTP14C, EML4, ZNF146, HDAC3, FBXO11, ARHGEF10, ANKHD1, NAPB, ATF7IP2, FABP3, SETD2, SBF1, PPFIA1, RNF138, NCKIPSD, ZNF30, STOX2, AKAP8L, NEURL4, PKP4, SART3, ZNF791, CSPP1, ALG8, RIMKLB, YY1, DCX, ENPP1, RBM17, FOXJ3, ZNF135, NAA25, RBM41, TEX15, NR2C1, AZI2, VCPKMT, APOE, CD200, FAM217B, ZNF609, BRICD5, SHROOM3, LSM6, PDK3, MCM3AP, RPS6KA6, METTL3, NCOR1, FAAP20, JADE1, N4BP2, TCF24, DPY19L3, TOP3B, PATJ, RALGAPB, PLEKHH2, GPRC5B, GLMN, PDE9A, GK, PINX1, ADAMTS19, KLHL23, TMTC3, TEX10, GCNT2, SF1, MZT2B, NUP85, PTPN6, ITGB5, PELI1, NEMP1, NHS, NFXL1, PRPF40A, TRABD, ATP6V0A2, ADGRG5, NCBP3, SPEG, UPF3B, ELP2, C9orf85, OTX2, CYRIB, ZBED4, MTFP1, PPFIA3, PAXX, GGA1, PHACTR4, TPM2, EXOSC5, AURKB, TMEM161B, FBL, POR, TIMM21, DMAP1, ADGRL1, AKR1A1, TRIM6, RHOQ, CEP162, HAUS7, NAA50, LTAP1, AAMP, NUDCD1, MRPL2, AFMID, REV1, PIGO, ARHGEF16, SFSWAP, BCAT1, GPR107, RABGAP1, HMCN2, RBM6, MEX3A, RFC5, KIAA1958, EXOSC3, DBF4B, PRKD3, DYM, CMTR1, PCSK7, ADCY3, TRIP13, ACAD10, AUH, DUSP2, MRPS17, SALL2, PPP6R2, TRERF1, SALL3, MYCN, SERBP1, KRIT1, UBALD1, POLE, RBM10, METTL17, NAA15, COX5B, DDR1, BCCIP, XIAP, WDR3, PLEKHG6, C14orf132, METTL16, COA1, ZFYVE26, PABPC1L, ATR, NCAPG2, MYCBP2, ARIH2, DHRS13, RIF1, PSMA2, SMYD5, FAM184A, SENP6, GGA2, NOP58, ZNF462, CEP152, DENR, PTPRZ1, FAM169A, RBPJ, CHRDL1, ZNF607, C2CD5, PWWP2B, RIDA, TROAP, POMT2, PLAAT1, ENOSF1, RYR2, CADM4, UGT8, TFDP2, DCAF13, ZNF721, SS18L2, CCAR1, CIART, BPHL, WDR74, BCOR, THYN1, MRPL57, RBM19, HTT, TBC1D31, CAMK1D, UQCC3, BPTF, MAP9, MUTYH, PCID2, CIP2A, TUBGCP4, OPLAH, PAN3, HAPLN4, AARS2, B3GAT1, ABCC5, ANKLE1, MAMDC4, EIF1AX, CENPU, NDUFAF7, KLHL17, CDCA5, USP28, COL16A1, EXOSC10, DCAF8, HOMER1, EXOSC2, AHCTF1, TMF1, NUMB, DHX34, SINHCAF, AEBP2, NVL, CBFA2T2, GEMIN5, SMN1, MFGE8, SNRPA1, FBXW12, TMEM33, ACHE, GALNT17, MRPS2, NLK, USP48, DALRD3, ADGRB2, PECR, CEP83, FANCI, ZNF426, ASS1, WDR75, ANGEL2, STK33, POLR3E, PCDHA10, UBE4A, PRPS1, QSER1, HSPA9, VWA8, COL9A3, EZH2, UBE2D3, ANKIB1, CAND1, KATNBL1, ZNF700, TRIM36, PPP4R4, CPSF7, PIGU, SALL4, L2HGDH, LIAS, ATXN7L1, ELOVL6, TBPL1, CLDN10, GGCT, RALGPS2, WDR35, UBXN1, ANKRD10, SP3, ZBED8, MTA1, ORC1, TLK2, ZNF813, TTF2, CCDC142, EXOSC1, DESI2, NUP205, ZNF143, CHST6, TMEM120B, NUDT13, SRRM2, NSD1, ALG13, BAZ2A, SEH1L, COL4A4, MED22, SUGP2, CFDP1, FANCD2, ABCD4, CHPT1, G3BP1, ZNF326, FANCL, LRP3, TRPC4, ATIC, UQCRC1, PBX4, DHCR24, WDR19, UBE2G2, YTHDC2

Column: 1471-2164-16-S2-S2-S4.xlsx-ESCV_MFSelector_Asc-Unnamed_2
Genes (1162): ARSJ, MBTPS2, MMAA, ECI2, HINT1, FNDC3A, TRIM58, TSPAN31, EMCN, MARVELD1, SLC39A9, MARCKS, NAMPT, DPF3, SCO2, PRDM4, LHFPL6, VPS41, VMP1, SFT2D2, YWHAZ, PITRM1, PECAM1, SMAD1, TNFSF15, ZNF44, RSU1, LASP1, ALOX5AP, ZMYM6, ACSBG2, IER3IP1, HSPA4L, DMTN, TMEM9B, TMED4, GSTK1, HCLS1, RASSF3, CAVIN2, DNAJB12, PDE10A, KDM1B, NIPAL3, BST1, TRAM2, ANTXR1, ETV6, SETD5, GPR6, ATL3, CHPF2, LEKR1, CCDC61, FBXO32, BMP8A, CTSB, PRKAG2, DNAJC5, MFN2, ZNF664, ITIH3, ARPC3, BRI3, RAP1GDS1, SEC31A, BACE2, CASP1, HYI, GYG1, FOXP1, TMEM230, ANXA7, OR5L2, SLC35C1, DAPK3, RGS19, SCD5, PM20D2, WWTR1, TGFB1I1, PXMP4, RHOJ, ANXA5, HR, TRIM69, DDR2, RAB11FIP5, FAHD1, BMP1, LCE1E, CBY1, PIGB, SCRN3, SPRYD7, NEK6, B4GALT1, ITGA2, LGALS1, CALML3, PAPPA, MOB2, PLOD1, ARL6IP5, LPCAT2, CD3E, TRAK1, RNASE4, FYB1, CXCR4, ATP6AP1, APAF1, SMIM29, MMRN1, AHNAK, HOXB7, PRDM11, SP140L, EFCAB13, PDLIM7, ARL8B, SH3GLB1, MCL1, TOM1L2, NLRP3, KITLG, MMP1, MEGF9, B3GNT5, KPNA4, KRT9, STOML1, SEC23A, RETREG2, KRTAP10-12, HMGCL, SCARB2, S1PR1, GTPBP1, SH3D19, ENKUR, RIGI, PGRMC2, NEK7, FKBP1A, PLD1, MBLAC1, BCAP29, BTG1, FEZ2, TAAR9, IL10RB, CRIP2, IZUMO4, NABP1, PON2, TLR4, MSN, SLC44A4, KIF1C, NMUR2, AK1, AGPS, RIPK3, TPP1, CITED2, GRM6, DGCR2, PLEKHA1, GNPDA2, SMPD1, SRPX2, RALB, PRKAR1A, ST3GAL1, APOL2, YIPF3, GSDME, MOB1A, RAB30, ZNF548, SAYSD1, SOX17, DNAJC10, ERLIN1, LRTM1, CCDC57, CPTP, COPA, NR2F2, ST6GALNAC2, TWSG1, PSMD9, B2M, CPPED1, FCHSD2, STX7, CCDC90B, PAFAH1B1, SPAG9, FRMD6, KDELR2, GLRX2, CCDC92, S100A16, GABRA4, NMNAT1, GNAI2, LTBR, TMEM45B, REEP3, PPARG, TMEM131, ATP11B, RCAN1, LPXN, CCDC163, CPQ, PSG3, CAPN2, PLD6, DECR1, NRGN, MGAT2, SPINT3, CFL2, SLFN5, SAMD4A, LY96, TMEM86A, CCPG1, MYOF, PSME1, MAML3, MAPRE2, MAPK3, RFTN1, PROX1, CCKAR, CAT, TOR1AIP1, BTRC, CORT, CD164, CSRP1, CSNK1A1, PARVA, CCDC50, MFSD1, NDFIP1, STING1, TMEM267, TPM3, CAPZA2, LRATD1, SRGAP2, SP100, GBP3, TM2D1, NCOA3, CRIM1, SERINC3, MEAF6, HOMER3, TM9SF1, TBC1D5, SNAP29, TNS1, RAB1A, CSF2RB, EHF, NECAP2, ICAM1, KLHL9, PRKAA1, NDUFB2, NRG1, DYNC1LI2, IGF1, MACROH2A1, ADTRP, VPS50, CMPK1, GABARAP, OAZ3, SEC22C, PSORS1C2, TTLL2, ARHGAP31, GALNT6, AKR7A2, AP2A1, RSF1, WIPF2, ZMAT3, TRADD, TNRC18, HGSNAT, SGCD, TP53INP1, ARRB1, NNMT, MYDGF, TRIP4, PTPRR, CHMP6, SMAD3, BCL6B, CD151, SNAP23, UBE2Q2, IKZF5, C5orf24, CCNY, MAB21L4, CD99L2, MYH11, FNIP1, ADAM10, GBP1, TAF7L, OAS2, PIK3IP1, DPH3, NCK1, DDX60, PDLIM5, FIS1, UBC, BMP6, SH3BGRL, USP15, SPPL3, TRIM16, CAPNS1, TMEM50A, VAMP3, CHIC2, SMARCA2, MYCT1, SLC10A3, PERP, ZNF148, LYPD8, MAP2K2, CALCOCO2, OR52D1, SLC20A2, PRKACB, AK9, GNG11, ISG15, RNF14, KNDC1, LAMTOR5, SFXN3, LOXL2, TANK, DAZAP2, CARD16, TPM4, TMEM50B, ENTPD1, CSGALNACT2, LGALS3, NEXMIF, YIPF5, PDCD1LG2, RAI2, RAB40B, CD59, NFIB, H2BC12, COL4A3, RTCA, DUSP22, OS9, CAB39, CAVIN3, TDRD7, ABCC9, CLIP1, PALMD, RPS6KA3, RC3H2, DNAI4, CCDC6, SPRR3, PRAF2, FYN, CAMK1G, DEPP1, IFT20, ZEB1, SCP2, TFEC, ORAI2, RRAGC, SPHK1, PYROXD1, UBXN6, LAMP2, BACH1, EVC, CREB3, NIPAL4, MAFF, NMRK1, PNPO, SSR1, TMBIM1, PRNP, ASH1L, FLOT2, ZNHIT1, FAM43A, MYLK, NDFIP2, LAPTM5, PRM3, MYL12A, PGC, GPAT4, MEDAG, ATP6V0C, TNFAIP1, SLC30A7, TOB2, CLN5, TAF13, BNIP3L, CYP2C9, SPARC, DCTN3, NHSL1, AFF4, OPTN, PDP1, GNA13, CENPB, IGLL5, MAP1LC3B, MID2, GHITM, SIL1, RNF170, SNCA, LRRC59, SLC16A3, AIRE, YKT6, RBL2, C6orf15, PNRC1, TACC1, GCLM, FILIP1L, RDX, GAS2L1, FAM91A1, TMED9, STN1, SCYL2, CBL, C20orf202, TMEM179B, GIMAP1, GIMAP7, NEDD4, TRUB1, OST4, TCEAL4, RAC2, TRIM4, RPS27L, PALS1, LGALS8, MAPKAPK2, MET, SCARA5, TIGAR, DCAF6, GMPR, CCDC149, TNFSF4, UBAP1, DNAH3, RAB14, LAMB1, CATSPER1, RGS4, CMIP, GLS, ASPH, CHD7, DNAJB4, IL6ST, PDE7B, KLF3, CD274, B3GNT7, ERO1A, LIG4, CUL4B, SGK2, HOXA11, SPART, RBM45, RUFY2, CCND3, TUBGCP2, SPSB3, FOSL2, SNX3, C20orf203, KRAS, CCL2, SS18, ANO6, FAXDC2, FEM1C, CARD6, CHMP1B, CD6, ALG13, NAV1, JMJD4, SCGB1D1, NCAM2, NICOL1, MCRIP1, CAST, ASB17, HECW2, ZNF175, TSPAN5, STX12, ASAP1, CLIC4, PNN, ZNF575, TXNDC11, FBXL8, CALCOCO1, HOXD9, EVA1A, RNASE1, CLIP4, ADAM15, SRGAP2C, MCAM, PCGF5, RBM3, ZNF436, SPNS3, EDN1, UFM1, PRDX5, HSPB6, LNPEP, DDX3Y, BCL10, TMED3, COG5, SLC31A2, KRT6A, LMNA, UBA7, SUMO3, PCYT1A, VXN, NCLN, MAGIX, REEP5, IQCH, PTTG1IP, SEC16B, TMCO4, ANXA4, FBXL2, BLTP1, ZNF555, CD84, MYLK4, PEBP4, KLHL20, FBXO28, KIF5B, CCDC82, TRIM26, MVP, SULF2, GIMAP6, IL32, PAK2, TBC1D20, CD93, RETSAT, UHMK1, MAPRE1, HBB, RO60, ESM1, PICALM, NUCB2, RBMS2, PRDM1, SLC39A13, UBE2H, GRK5, ATP6V1F, CNOT1, BCL2L1, NUP88, DEFB124, SNAP25, DLX6, PIP5K1A, ARHGAP29, CDC50A, VIM, HOXC13, ACTR2, PPP3CC, CD55, ACP2, LTBP2, AP1M1, TGOLN2, PTPRB, RTL8C, CLTB, TBC1D9, WASHC3, ELK3, COL8A1, ZFYVE21, PPDPFL, PRCP, HES2, UBE2B, MAX, RALA, HSPB1, AGPAT3, CD200R1, CPA4, SNX6, MTMR3, DRC2, TEK, RAB18, RAB33B, PUS10, IL17D, TPRG1L, PTGR1, IL33R, SEL1L, MRPL2, CHN2, POFUT2, PGBD3, KRT13, TLR8, DKK3, CDK17, ARPC2, TTC7A, IFITM2, NBR1, GUK1, RPL18, RAB3D, MKRN2, IRAK2, PRSS2, UQCR11, KHNYN, NBEAL1, FAM114A1, EPB41L4A, PGM2, IAH1, PHPT1, CALR, ATP6V0E1, SLMAP, CDC20B, SH3KBP1, HIPK3, MYL6, NIPAL2, SYPL1, PSEN1, TRAF1, SLC9B2, PTGFRN, CFLAR, MALL, CORIN, ROCK2, DUSP3, DNAJC1, USF3, TBC1D8B, ADRB1, MTUS1, SNX19, PCDHA3, SEC24D, FAM174A, ARHGDIB, EPAS1, RELL1, MFAP3, TXNIP, NEDD9, DOCK9, TSHB, SLC9D1, MGLL, GOSR2, RP2, SERPINB9, IFT56, EIF2S1, NCR3, EPS8L3, CALCRL, TLR1, EHD4, RIPK2, ADAM9, SYTL3, KCTD12, CDIPT, RASSF8, OR2M4, TMEM164, RAB10, PDK2, ARF4, TBC1D9B, SCOC, PRSS23, TGFB2, MTMR12, CALD1, PEA15, DERL1, ERG, TMEM87B, ZBTB7A, STOM, CLTA, GDF2, ELF4, ATF6, MAML2, OR2W1, POPDC1, ATP9B, CYB5D2, PDZK1IP1, CAVIN1, PPP1CB, SLC35D1, TRAPPC1, LRRC23, CYTH1, PACS1, CNP, APMAP, ALDH1A1, ZNF280D, TF, PARVB, RNF115, ZNF697, VPS26A, GNB4, BECN1, SLC8A1, RRAS, HLA-DPA1, CD300LB, OXSM, ATP6V1G3, CHD2, VPS26C, WIPI2, DCUN1D3, SERPINB8, SDF2, RIOK3, RABEP1, SLC25A35, PGF, SEC14L2, RAB35, TRIP10, NUDT19, HCFC2, CLDN1, ATG4A, CSNK1D, SH3RF3, ATP6V1A, RAB6A, VWF, SLC26A2, GNG12, KLF6, SPOCD1, BORCS8, UBE2D4, TNKS2, ADAM12, CCSAP, HNRNPD, CDK6, DNASE1L1, CXCL11, GASK1B, DAB2, STXBP3, IFITM10, CRYL1, RAB32, CD63, PRSS12, MOBP, SAT1, SKAP2, MEI1, YES1, ARL2BP, UTY, SORBS3, CASP4, ITGB1BP1, TCP11L2, ABLIM3, PTGR3, EXOC6, WDR83OS, ZNF474, CUEDC1, FLI1, LYLDT1, BZW1, PLSCR4, SQOR, COL4A2, UBE2Z, GRAPL, PSMB2, SERPINA2, SIAE, PMPCB, VPS13B, ATP6V1B2, ACAP2, OSTF1, GNS, TSPAN1, PROM2, ATP2B4, SNORC, HOXC9, CST3, DGKA, SYNGR4, TK2, MAP2K5, TMOD3, RRAGA, GOPC, HSD11B1, WDR47, C11orf16, PFDN5, TMED5, ZNF185, DAD1, RAB7A, DHX32, DDX3X, CTTNBP2NL, CANT1, TMEM161B, TGM2, KCNJ15, TFG, IFNGR2, REPIN1, HDGFL1, ANXA1, OSGIN2, GTPBP2, SLC6A13, ODF4, PEAR1, ARHGEF11, VEZT, DUOX2, DNAH10, RIT1, CDH5, RAC1, MAOA, CXCL8, DESI1, PVR, CD44, P2RY2, HCRTR1, BCL2L2, BPGM, NFE2L2, UPK1B, NDST1, KLHL40, ACYP2, NEK11, ANGPTL4, TRIO, CD99, CFAP47, PLEKHB2, KRT73, CUBN, RAB11A, TAPBP, ADGRG1, SPIRE1, PRKCH, TINAGL1, DMD, COX4I2, TRAPPC3, SLIT3, OPN1SW, YPEL2, ITGB1, RRAGB, STAB1, MPPE1, AAMDC, PTPN14, RRP12, NAGK, DPYD, EMP3, EHD1, FCER2, IRF2BP2, JUN, DNAJC30, RCVRN, RELA, ABR, IPO5, GBE1, TNFRSF10C, IKBIP, TRPV2, CDV3, ZFYVE1, MAN2B2, NDUFA10, HMGA2, FNDC3B, ARHGAP24, IFNAR1, SRPK2, BCORL1, TAGLN2, IGFBP7, JAK1, IL17RC, CBFB, ZNF528, RPS6KB1, RB1, ARPC5, PAPPA2, GSTA1, CD244, EFCAB14, TOX4, ARHGAP18, CARD8, TWF1, SLC12A2, B9D2, EFHD2, SYNPO, PDE8A, RPLP0, P4HA2, FXYD3, EHD2, STX3, TRAPPC5, SH3BP5, STX11, ZNF839, GPR15LG, RBMS1, STS, NOD1, BRK1, CDC42EP5, AMBN, C11orf42, TSPO, TOLLIP, RTF2, PFDN1, MAP4, TLCD5, SCAMP2, NHERF4, FAM89B, FCGR2C, RRBP1, MMP28, MBNL2, THBS1, ITGB3, GALNT1, FUT6, ANXA2, MTHFR, TFPI2, TMEM123, CYP3A43, GTF2H5, TSHZ2, GZMH, SVEP1, RASSF4, TMEM242, SGSH, TEX261, UEVLD, RGCC, MINDY3, ATG7, SGCB, RPS12, SLC30A4, RNH1, SEC61A1, EPM2A, DEF8, MAPK1, KCTD5, AK3, CCR1, BMPR2, HPCAL1, MCC, BTBD6, FBXL17, ADAMTSL1, MXRA7, AKT3, OGFRL1, SLC22A4, AQP2, PSMD10, CTNNA1, ZBTB18, SEC22B, ATP9A, PXDC1, HSPB3, RHOA, NRN1, CGAS, MPZL1, PLA2G2E, TCAF2, ADAM22, TBC1D22A, BTBD9, RGMB, SFT2D3, ACTR3, OPRPN, RNF7, TEX2, PPDPF, AP5S1, CDH2, COMMD3, TMBIM4, KRTAP9-8, PRELID2, TM4SF1, BBOF1, PHF20L1, C6orf89, SH3BGRL3, SEC14L1, ARF6, CDC42SE2, MLX, ESR1, ADD1, DSTN, DDA1, GDF15, ZAR1, CISD3, ITM2B, ATP6V0D1, LCT, PREPL, MAP3K2, ACSL5, CASP7, LTBP1, CDON, MSRB3, PRRG1, MCFD2, COL4A1, ENG, UGCG, SIRT2, TRIM38, PTK2, ABCC3, PRMT2, ARFGEF2, DCTN5, ATF7, ACTR10, PDLIM4, NUAK1, GM2A, CCDC85A, RAB8A, CALU, RHCE, SNRK, GPR156, MYL12B, RHOB, SPP2, UBE2A, SARNP, HOXA10, S100A6, TSPAN15, RNPEPL1, BARX2, NSUN3
